Source: Rummagene, which extracts columns of genes from supplementary tables. Genes are given as human symbols even where the study used another organism, and not in the table's order.

Genes (20): CD19, CD28, CD37, CD38, CD44, CD93, CXCR4, IL6R, IRF4, ITGA4, ITGAL, LYN, MZB1, PRDM1, SDC1, TNFRSF13B, TNFRSF13C, TNFRSF17, XBP1, ZBTB20
Column: DataSheet1.PDF-0-IGHA1; Image1.pdf-0-IGHA1

Genes (7): PODNL1, PRELP, PRG2, PRG3, PRG4, SPOCK1, SPOCK2
Column: DataSheet1.PDF-2-SPOCK3; Image1.pdf-2-SPOCK3

Genes (79): ANOS1, CILP, COCH, COL4A5, COL5A3, COLQ, COMP, CRELD2, CRIM1, DMBT1, DMP1, DPT, ECM1, ECM2, EDIL3, EFEMP2, EGFLAM, ELN, ELSPBP1, EMID1, EMILIN1, EMILIN2, EMILIN3, FBLN1, FBLN2, FBLN5, FBN1, FBN2, FBN3, FGB, FGG, FGL1, FGL2, FN1, FNDC1, FNDC7, FNDC8, GAS6, GLDN, HMCN1, IBSP, IGFALS, IGFBP1, IGFBP4, IGFBP5, IGFBP6, IGFBPL1, IGSF10, LAMA1, LAMA2, LAMA3, LAMA5, LAMB1, LAMB2, LAMB4, LAMC1, LAMC2, LGI2, LGI3, LGI4, MATN1, MATN2, MATN4, MFAP1, MFAP2, MFAP3, MFAP5, MFGE8, MGP, MMRN2, MXRA5, NDNF, NELL2, NID1, NID2, NPNT, NTN3, NTN4, NTN5
Column: DataSheet1.PDF-3-NTNG2; Image1.pdf-3-NTNG2

Genes (20): BCAN, BGN, CHAD, CHADL, DCN, EPYC, ESM1, FMOD, HAPLN1, HAPLN2, HAPLN4, HSPG2, IMPG1, IMPG2, KERA, LUM, NCAN, NYX, OGN, OMD
Column: DataSheet1.PDF-3-Unnamed_2; Image1.pdf-3-Unnamed_2

Genes (8): PODNL1, PRELP, PRG2, PRG3, PRG4, SPOCK1, SPOCK2, SPOCK3
Column: DataSheet1.PDF-5-SRGN; Image1.pdf-5-SRGN

Genes (25): CLEC14A, CLEC17A, CLEC18A, CLEC19A, CLEC1A, CLEC1B, CLEC2D, CLEC2L, CLEC3A, CLEC4A, CLEC4C, CLEC4D, CLEC4E, CLEC4G, CLEC4M, CLEC5A, CLEC6A, CLEC7A, CLEC9A, COLEC10, COLEC11, COLEC12, CSPG4, CSPG5, ELFN1
Column: DataSheet1.PDF-13-Unnamed_0; Image1.pdf-13-Unnamed_0

Paper: PMC11272577
